Gene lists read by software from the paper's tables and supplementary files (Rummagene). Names were converted to human gene symbols, whatever the organism studied; row order is not kept.

Genes (98): TRAIP, SMIM3, TNP2, RNF123, PHTF1, NICN1, PTPN22, APEH, CYLD, SOCS1, CDK2, RPS26, RAB5B, BCL2L15, PHETA1, ERN2, ESYT1, ALDH2, EARS2, AP4B1, GGA2, UBA7, IL23R, BRAP, RMI2, SMARCC2, RSBN1, ACAD10, NOD2, ZNF300, ZC3H10, IP6K1, PA2G4, NKX2-3, GPX1, TCF7L2, PTPN11, NABP2, DAG1, NAA25, EGR2, NDUFAB1, INKA1, NKD1, CLEC16A, TMEM116, MAPKAPK5, HECTD4, AMT, STAT2, AMIGO3, MYL6, IKZF4, DCTN5, RNF41, SNX20, ERBB3, RHOA, FTO, PRM3, RPL41, ADO, IL23A, DEXI, TCTA, ANKRD52, RPL6, CS, PALB2, ATXN2, PRM2, CDKN2A, PMEL, BSN, UBFD1, ZNF365, MAGI3, MST1, ATG16L1, SH2B3, SLC39A5, CNPY2, PLK1, CDKN2B, CUX2, PAN2, PTPN2, USP4, COQ10A, PRM1, MYL6B, SUOX, ERP29, COG7, DCLRE1B, APOF, GMPPB, TRAFD1
Column: 12864_2013_6098_MOESM1_ESM.xlsx-Supp_Table_1-Unnamed_2
Caption: attempt to replace detailed analysis of GWAS results. First, we used the interpretation of **1**  Additional file 1: Table S1: List of genes included in each of the top associated loci from the WTCCC GWAS (Ref 19) by the authors of the study, with the SRR ≥ 2 definition and with the ± 50 Kb rule. This file is available in the Dryad Digital Repository, doi:10.5061/dryad.p58hb, http://doi.org/10.5061/dryad.p58hb. (XLSX 20 KB)

Genes (104): CDKN2A, GGA2, PTPN22, AMT, ERN2, SH2B3, RPL6, PLK1, DCLRE1B, ZC3H10, ERP29, MYL6, GMPPB, MAPKAPK5, BCL2L15, UBFD1, PTPN2, RHOA, PRM2, APOF, SLC39A5, MST1, NAA25, CDK2, CDKN2B, GPX1, PTPN11, ADO, SMARCC2, NDUFAB1, CS, RAB5B, USP4, CAMKV, RMI2, AP4B1, PAN2, DAG1, APEH, ZNF300, IL23R, IP6K1, NOD2, IKZF4, PALB2, BRAP, NABP2, TMEM116, ERBB3, TRAIP, AMIGO3, PRM3, RNF123, DCTN5, MAGI3, TCTA, PHETA1, ATG16L1, INKA1, CYLD, BSN, PRM1, SOCS1, COQ10A, RSBN1, IHO1, CLEC16A, SMIM3, EARS2, TCF7L2, TNP2, NKX2-3, ALDH2, SUOX, HECTD4, RNF41, MYL6B, STAT2, ESYT1, RPS26, ACAD10, LAMB2, CUX2, C3orf62, TRAFD1, PMEL, ANKRD52, SNX20, DEXI, IL23A, UBA7, ZNF365, CNPY2, NKD1, CCDC71, NICN1, PA2G4, RPL41, FTO, COG7, KLHDC8B, ATXN2, EGR2, PHTF1
Column: 12864_2013_6098_MOESM1_ESM.xlsx-Supp_Table_1-Unnamed_3

Genes (121): NAA25, MST1, SAG, PRM1, FTO, ADO, NKD1, IP6K1, HECTD4, PHETA1, MYL2, GPX1, DGKA, SCNN1B, TCTA, PA2G4, CDK2, GGA2, RPL6, IHO1, AMT, PAN2, STAT2, ATXN2, C1orf141, PTPN11, BRAP, IL12RB2, RNF123, MAPKAPK5, UBFD1, GMPPB, SMARCC2, ERBB3, INKA1, APEH, PHTF1, IL23R, RMI2, USP19, TCF7L2, CUX2, CAMKV, SH2B3, MAGI3, COG7, PTPN2, TMEM116, COQ10A, PRM2, UBA7, IKZF4, APOF, RHOA, BSN, C3orf62, ACAD10, IL23A, RPGRIP1L, TRAIP, SLC39A5, PLK1, PRM3, RAB5B, NDUFAB1, SMIM3, NOD2, EGR2, HIPK1, DCTN5, SOCS1, MST1R, RPS26, TRAFD1, LAMB2, AP4B1, PMEL, EARS2, PYM1, CDKN2B, INPP5D, NICN1, ERP29, CLEC16A, ERN2, SEH1L, CNPY2, CCDC63, RNF41, BCL2L15, RSBN1, MYL6, ATG16L1, SUOX, ALDH2, PTPN22, SNX20, CIITA, ZNF300, ZNF365, NABP2, CS, RBM22, CYLD, DAG1, MYL6B, USP4, CCDC71, DCLRE1B, NKX2-3, ESYT1, ANKRD52, KLHDC8B, PALB2, DEXI, CDKN2A, TNP2, TIMELESS, ZC3H10, RPL41, AMIGO3
Column: 12864_2013_6098_MOESM1_ESM.xlsx-Supp_Table_1-Unnamed_4

Paper: PMC4048458
